Paper: PMC10250751 (part 2 of 2)
Gene lists read by software from the paper's tables and supplementary files (Rummagene). Names were converted to human gene symbols, whatever the organism studied; row order is not kept.

Column: Table_3.xlsx-Feuil2-Unnamed_1
Caption: NKX3.1 and on Autostainer 480S instrument for PTEN. The conditions are described in the **Supplementary Table 3**  Immunohistochemical staining information  Click here for additional data file
Genes (8): SYP, PTEN, NKX3-1, PTPRC, CHGA, AR, ERG, TP53

Column: Table_5.xlsx-Variants-Gene_Name
Caption: using a whole exome sequencing (WES) assay, which enabled the detection of mutations ( **Supplementary Table 5**)  All somatic mutations  Click here for additional data file
Genes (2118): OR6C74, AMBRA1, POMC, OR5AN1, EPHA8, NLGN1, HHIP, TTC3, ZNF609, STAP1, C17orf75, A2M, SACK1H, FGF21, OR4D11, PZP, GLTP, URGCP, CCDC191, PLEKHG1, STUB1, ZC4H2, DNMBP, WHRN, MTMR8, LEFTY1, MEF2C, HSPA12A, UNC80, PABPC3, SLC39A10, PLD5, ANO7, OXSR1, AGXT, B3GALT6, RETSAT, DCC, TMEM38B, ZNG1B, GULP1, CNPY3, ARFGAP1, COX15, GH1, SIN3A, ITGA2, SIPA1L3, BRME1, HOXD11, NCOA1, TARS1, CCAR1, PNLIPRP2, KCNAB1, RANBP9, KCNT1, PYGL, RAVER1, ZIC1, GREB1L, ADGRA1, TBX22, SNTG2, ANO9, HRH2, PKHD1L1, TDRD10, ZFYVE26, ADGRL3, CTSD, SEC13, PHKG1, PKD1L1, FAP, CENPK, ZC3H12D, GLIS2, GABRR3, SERPINB7, TRIM31, CD27, BCAR3, MAP1B, ABHD4, BIN3, ATP2C1, MTTP, ZP2, ENO2, LRBA, PHACTR3, DZIP3, TMEM185B, PHRF1, SETD3, MAGEL2, INPP5J, CHST4, OR13C8, KRTAP5-7, SECISBP2, CACUL1, COL8A2, TMEM131L, ERMARD, TPRX1, HK3, SRPK3, IGFBP2, R3HDM2, CACNA1S, OR5I1, OR2M3, TUBB4A, CLSTN2, ERVFRD-1, CDHR4, KAT6B, RTN4, DOP1B, PAPPA, GABRR2, LRRCC1, DTHD1, ANXA8L1, CPEB1, YIPF7, GDF11, ATG9B, LPA, FRZB, CILK1, ZYX, THPO, MAST4, POLE2, MTERF1, ELP1, LSM14B, NRG1, CTTNBP2, KIFC2, NIPA1, NBPF14, ZDBF2, LCA5, SOX7, IFRD2, SYNE1, CCDC172, SLC34A2, ABHD13, REV3L, CEBPA, FGF18, ATMIN, OIT3, ME2, METTL18, SORCS2, MROH9, ST8SIA6, NFE2L1, GANC, SBK3, WDFY4, MYCBP2, IGFBPL1, CLDN17, FDFT1, PLEC, SP5, RBM5, ARMC5, KLRD1, MYO15A, LTBP2, PRSS36, POTEI, ZNF668, LONP1, MORC1, NAV3, KIF14, ALG2, CEP295, ESPN, FKBP1A, STRN4, ILK, PARVA, ZNF775, WNT4, SLC25A24, ARHGEF37, CTNNA1, PDE2A, ABLIM3, OR10T2, ZNF432, CHD8, SP3, NBEA, SPATA31A3, APOBEC3B, DCHS1, TTC17, NOS3, CNTN4, RTP3, UBC, MARS2, ABCC1, CACNA1I, ZBTB20, DISP3, NOL4, PCDH19, SOD3, LRIT3, ZNF785, ZNF839, DSCAML1, ZNF747, GPR152, STARD7, RCN3, RPL10, RNF113B, FLII, ASAP1, CLCN3, KCNT2, RPS6KL1, TFAP2B, TTLL2, ICE2, TUT4, DSTYK, IGLON5, PPARD, DPYSL3, NAPRT, COPS9, CEL, CYFIP1, HECTD1, PTGES2, RNF20, MRPS12, EEF1A1, AMER1, OSBPL1A, NPAS3, OR56B1, LRRC17, CC2D1A, SMO, BEST1, BRINP2, NUCB2, RIT2, NUP43, MUC22, TMEM114, HNRNPCL2, ZNF33A, CYC1, DPYD, UNC79, SERPINA11, NCAM2, INTS1, RNF10, PVR, MILR1, F5, PPRC1, HELZ2, AHNAK2, ASNS, TAF1L, XRCC1, UBR3, ANK1, GALNT7, H2BC9, ITPRID1, GRIA4, ROBO2, ZNF382, CNTNAP5, TMEM62, ADCY8, ESRRG, TYMP, FZD1, KREMEN1, CPN1, CNTNAP3B, DOCK6, BRDT, GNL3, DHRS12, ARC, TSPAN19, KAZN, IFT54, DONSON, SVEP1, PAM, SLC16A8, OTOF, STRA8, LGI4, NDUFA8, FZD10, CELF3, SUSD4, ATL1, PTPRO, MPL, IQSEC3, NOTCH1, PIK3CB, KIR2DL4, SRSF2, SLC25A44, PIEZO1, TENM3, AKAP12, ABHD12, RGS3, PCBP4, FITM2, MACC1, ASB2, SKOR1, JUNB, TNS4, NID2, PAIP1, SYNE2, LRRK2, STXBP2, DISP1, HRAS, SLC5A7, SCN8A, TDRD1, ARPC2, PRIMPOL, CHD2, ITGA1, DELE1, KDELR1, TMEM131, DNAH12, BEST2, TRIM68, TERF1, NRDC, LCE4A, MARCHF9, CFAP65, SOX18, ZNF229, KRTAP2-1, ITGB5, FOXRED2, CASR, ALDH7A1, RGS18, PAK1IP1, ANO1, ADARB2, XRN1, CSMD3, H2BC14, USP36, CYRIB, FBXL20, ZSWIM5, RPS6KA3, NINL, MFAP5, NBPF15, DUOX1, GDF1, NR2E3, AKAP9, ERFE, ZFHX3, SLIT2, H2AC7, SSX1, SACK1B, LGR5, IMPG1, CYP1A2, ACAN, ATG2A, FRMPD3, GRK3, RLBP1, TRIO, TRIM49B, ADD3, LEPR, NUTF2, BEND3, DSG4, SPINK5, KCND2, LMO1, TSHZ3, CRKL, ACACA, SGK2, GPC5, SLC27A6, FER, OR4C46, UGT2B15, NFASC, CCL26, PLK3, PTPRB, TRIM36, SLC47A1, ADAMTS2, ZNF611, C8orf74, RNF213, NRXN3, SRFBP1, NFAT5, OBSCN, ASB14, VEZT, POU6F2, MRGPRX1, ANXA8, RNF38, ARID2, PPAT, NUTM2G, SSX3, ACER2, XCR1, RAB44, TTC13, GABRA6, ZC3H11D, MACF1, ARHGEF10, SLC35E4, POPDC3, IL17RB, CHD3, ZFPM2, POM121, NWD2, BIRC6, ZNF232, FCGBP, PLEKHH2, GOLGA6L4, FGD3, YLPM1, TMEM43, NKX2-2, ITPR1, TSPAN15, HSBP1L1, ZMIZ1, MYO15B, SCTR, NR2C1, USP28, SLC35B1, MYH8, MTF2, TWF1, EPN1, COL17A1, TLE1, ADGRG6, MAMDC4, RIMS1, BRD8, COL6A5, NRIP1, TNRC18, SERGEF, TKFC, RPS6KA4, IKBIP, DYNC2H1, G6PC3, DOT1L, LAMA5, KMT2D, POLD1, FAM193A, INTS6L, TUBAL3, MRPS24, CACNA1D, ADGRL2, SMPD2, ENPP7, ARG1, SIAH2, SCN5A, CC2D2A, OR51E2, GSTT2B, C5orf47, ERN1, PRAMEF13, OVGP1, ADAMTSL2, NCAM1, ATR, FERMT3, TCHHL1, GLI3, ZSCAN23, C2orf66, SPATA18, BASP1, WFDC5, TFAP2E, PCDHA6, XPO1, TMTC1, MGAT4D, FADS6, RGPD3, UMPS, ADGRG3, NHSL1, TOP6BL, PCDHGB6, DDX43, SPDYE2, LRTM3, ABCD3, UTP25, ARHGEF18, IFIT1, KCNN4, PCLO, KRTAP13-1, FLG, ZNF804A, TRPV2, CUX1, POTEH, SZT2, GASK1A, GRIN1, DMBX1, HUWE1, PIEZO2, MUC3A, C11orf87, TPPP, DACH1, TRRAP, SIPA1L2, HERPUD2, CAPN1, GTF2H2C, DYNC1H1, EML5, DMXL2, NAPA, PCDHB15, BCAS1, ZNF48, PIKFYVE, LRP2, SPATA31A6, KLHL1, RIC1, PPP1R12B, OR13C9, POU2AF1, ADIPOR1, VPS9D1, TMEM94, NUDT4, SLC52A2, NBPF8, KIAA1614, IK, UNCX, RECQL, GPATCH8, TOMM20L, COPS2, CLASRP, SMCHD1, AFG2A, TTLL7, MAPRE3, USH2A, PPL, DHX8, HAUS3, MS4A15, MPRIP, TRIM29, SMARCA2, MUC5AC, ZNF805, COL1A2, SLC25A48, DBH, CDHR3, IKZF1, IFI44L, SPATA12, PSD2, CEP128, BBS9, TET3, PTOV1, SH3BP4, CASP2, THOC2, RUSC1, RYR3, APEX2, HCN4, MAPK10, AMIGO3, C4B, EZH2, STIL, AKAIN1, RINL, CD276, ANKRD34A, TCHH, CPB2, SNX18, LONRF3, GLIS1, SMPD3, SH3KBP1, KCNH6, WNK2, MACROD2, SV2B, NELL1, NRP2, JARID2, WNT7A, SCN10A, MPP2, PHIP, FAM47C, H3C12, RPL24, EPPK1, SSTR1, RECQL5, PNLIPRP3, SPDYE5, NOP53, NBN, ZIC5, KLHL35, SRCAP, H4C2, KCNF1, CDH11, CDH5, POLQ, TSPOAP1, ABCC8, TLN2, STRBP, NLRP3, LCE1F, NBEAL2, ANKRD62, OR6K6, TTC6, DCLK1, ARMCX4, SDC3, TCF20, PCDHA5, FTO, DST, TECRL, ZNF860, ZFHX4, ANGEL1, PNISR, CHRNA1, RBM27, POLE, MAGEB4, TJP3, A1BG, NSMCE4A, ZNF302, KRT32, B3GALT4, FSTL5, ZNF608, CD164L2, ADAMTS7, STAT3, CCDC149, TBC1D32, DENND2A, BSN, RPTOR, WFDC8, BPNT1, BSND, ANKRD30B, WWP1, ZNF696, ATP12A, CPA1, IQCC, NPIPB11, NASP, EFL1, PUS1, GPX8, TANGO6, PXDN, PCDHA1, IPO8, RAPGEF3, PHLDA3, PAMR1, ARHGEF35, KRTAP9-1, NSUN5, NUDT17, TRIOBP, TYK2, SP100, BMP2, SACS, ZNF416, OTULINL, ITGA2B, SPINDOC, SGO2, ZNF729, ZNF462, CELF2, MEX3B, INA, PTPN14, TRIM52, DIPK2A, TCTN2, EFS, ZNF500, TBC1D10B, NFKB2, SAFB2, THBS4, OR5D14, ISG20, ASPG, A2ML1, CYP27A1, MYBPC2, KLRG2, SLC22A15, CX3CL1, DBF4B, PDZD8, MPO, UTP20, CILP2, SETD1B, SEC16A, MNMIP1, ZNF521, KCNN3, TSC22D4, PI4KA, BMERB1, EHMT1, ZNF316, TNS3, DOCK10, MYH3, ECT2, ANO5, KRAS, CACNA1E, DDX60, LSP1, ADAM19, ZSWIM9, BRMS1, SMAD7, OR1A1, PDE6C, SLF2, GAL3ST4, HMCN1, C9orf40, INKA1, SLC16A1, DENND11, TSC1, ZNF384, TDP1, HSPA2, DLG5, ACACB, RIPPLY1, CCDC33, SLC27A5, HSPH1, LMF1, FLNA, GFI1B, OR13A1, PNRC2, PTMS, RIPOR3, CEP112, CEP126, CPNE6, LIN54, RUNX1T1, ITGA5, RREB1, TSPAN8, EIF4G3, UTY, PLEKHM1, ACVR2A, CD40, ACSS1, DLX1, ZNF770, FAT3, RPS6KC1, MEX3D, ALG13, H3C7, PHF7, CLEC3B, LYST, SRGAP2, UNC5CL, MARVELD3, ZMYND11, CYLD, ZBED8, OCIAD1, C2, SPTBN4, MLLT3, ZNF624, PSG8, CLUH, ZNF646, KHDC1, FUT9, ARHGAP39, SLC38A6, PCDHB3, JADE1, ANO3, ANKRD65, ABCF1, PCDH17, VWA7, PIGX, TET1, AMPD2, SIPA1L1, AK9, SCAF4, KPRP, ADCY4, HCN2, OSBPL8, RPS14, CTDSPL2, MYO10, HIPK3, SIPA1, L1TD1, RTTN, CYP26A1, ECHDC1, MAGEB16, BDNF, PCSK4, ZNF862, DHX57, CEP83, COL8A1, HERC2, SEC63, EBF4, CDON, KIAA1671, GFM2, BAHCC1, MUC2, RPGRIP1L, PLSCR4, ZSWIM6, PABIR1, CNTLN, ITK, MED29, C1QTNF8, BAG4, ZNF648, ATP6V1H, GPS1, PCDHGA1, GAS7, CWF19L1, NCOA3, AAK1, JAGN1, DDB1, AIP, L1CAM, UBE4A, HHATL, SIN3B, OGDHL, SIX6, WARS2, VIPR1, CHRNG, TUBA3C, KRT33B, FKBP10, PROM1, PIWIL4, TRPM1, MTRFR, ATP6V1B1, MARF1, XDH, QSOX2, RNF225, SBK2, ZNF43, ALKAL1, PUDP, CELSR1, NLRP8, SPAG6, CUL7, PCDH15, LMTK3, TTC28, PARP15, KAT6A, SPEN, SYMPK, ALPI, NHLRC4, TAF11, GPS2, KPNB1, NAPEPLD, CCDC92, ZSCAN10, HSD17B1, OR52H1, CLNS1A, PERM1, FBP2, TIAM1, HCFC1, GPR107, ZNF358, FOXO3, CALD1, KLC4, MYO3A, CHRNA3, HS1BP3, KY, AGO3, DLGAP1, MINK1, PARG, BANP, TNKS, MDC1, ALPL, PTPRN, CIITA, MAFG, STS, CADM2, TUBGCP5, ERAP1, DOK1, AHCTF1, GOLGA6L6, OCRL, FNDC8, GAP43, MUC17, HNRNPA3, SPSB3, LRIF1, MYOF, ZZZ3, CEP97, NEURL1B, SHISA7, ERF, BTBD18, GADL1, CSPG5, RANBP2, RNPEPL1, CNTNAP4, HERPUD1, VOPP1, PCNX4, B4GALNT4, PTBP1, NRDE2, FKBPL, FSCB, PLOD3, MYO3B, KRT23, AR, GOSR2, TMEM237, POMT1, FCRL2, VWA3A, SYT17, FMN2, GRM4, CPAP, SOS2, CNNM1, SPATC1L, PDE1C, FNIP1, PNPO, DAB2IP, DCAF5, TEKTL1, DVL3, PACS1, TENT4B, PROP1, HIPK1, LAMA4, RBBP6, PPP1R18, ELF2, ZFHX2, EPHA10, OR6V1, ARFGEF1, IRS2, GPAT2, TSPY1, ADRA2B, PPP1R12C, NEFL, APOH, ODAD3, GPR3, GSTA5, MRI1, KDSR, LY6K, OR7D4, AP2M1, TNS2, MON1A, NRG2, PPP1R13L, FMO4, FNBP1L, NCAPD2, ESRP1, ZSWIM2, MINDY3, STRADB, NEO1, BAD, HOXA3, DCN, AKAP6, SSH2, RHOD, NACC2, ANO6, LRIG1, MUC4, PKD1, MBD4, KCNH8, ARHGAP26, ITGA9, CDK5RAP2, TSEN54, PDE7B, MAP7D1, APOBEC4, SEC24B, MUC12, LDB3, DISP2, ADAM29, NLRP5, CITED4, DMRTB1, USP9Y, PTEN, ESR2, PAOX, PRAMEF1, SPRED3, KLK8, FHOD1, PTGFRN, TPH2, PCDHGA9, WHAMM, DPP4, LMO7, ZNF638, TMPRSS9, PARVB, PRAMEF15, ANO8, RNF43, PARPBP, MTHFD1L, ZNF765, FOXN1, SLC2A1, MYOCD, RPRD2, CHRND, KIN, AGAP9, KCNC1, PAQR6, HSP90AB1, THAP9, KIFC3, ALPK1, NIPBL, CLIP2, ADGRF4, UNC13B, GNA15, GMDS, MAP1LC3A, ZNRF3, KAT5, TAAR9, SPACA3, PAX6, LPIN3, MUC20, RUVBL1, FAT1, TMC8, GRHL3, SPAG17, GPX5, DYTN, MYOC, TRIM46, MTFR2, CHEK1, SEMA6A, AOC1, TMEM63B, TCN1, ERI1, CDH6, FAT2, UBR4, DET1, PCGF3, GRM3, ADH1A, ANKRD33B, PTPN2, ASTL, CATIP, OR2D2, C9orf43, DENND5B, FOXJ2, CKAP5, IL11, CFAP43, KRTAP4-4, ASIC3, CDH10, CTCF, STK10, PLEKHH3, NTM, NLN, SPOCK2, INO80C, ZBTB1, MPPE1, RPS6, ERI2, KCNH4, CNBD1, GEMIN5, MMP13, BCS1L, DCLRE1C, MLLT6, PHF8, RABGAP1, SLC24A1, CAMKK1, PLXNB1, B3GNT6, SURF6, OR2A25, SUSD2, SRPRA, BBX, DCTN2, CALCR, SCN1B, WDTC1, SRMS, RFX1, ARPC5, SLC6A5, CR1, EGFLAM, ATP2B1, ATP2A1, PTPN13, WDR87, ZNF408, PSMB8, DENND4B, RAPGEFL1, RDH5, WDR59, AHDC1, ZNF676, GRAMD1A, EFCC1, KCNJ16, GRM2, ZNF69, OR4A47, IRF7, PIP5K1C, SLC13A3, QTRT2, ZNF622, DIO1, HS3ST2, MCM3AP, ZNF579, PSG11, MTNR1A, DHX35, RCSD1, THRB, BRCA2, NEB, MARK1, MYO5C, MAGEA12, GMIP, LAMB4, ZNF891, SHISAL1, TM4SF19, AKAP8, PAX4, NRROS, ZNF93, CFAP251, FGFR1, MYF5, APC, FUT4, GRIP2, HUNK, H2AZ1, ACVR1B, ATRNL1, HEATR1, TMEM247, AMER3, FBXL16, ANKRD44, NOVA2, PHF14, CCDC40, CPNE7, TSPYL5, TRPM3, ZXDA, NBR1, STK36, ABCC5, PLEKHG3, MOAP1, WDR89, FOXL1, PCDH8, TGFBRAP1, PBX4, SULT1A2, TRAPPC12, ABCA2, MLLT10, ATP10A, CCDC180, RNF217, CTSV, LRPPRC, PAPPA2, EMILIN1, ZNF215, USP49, MAP3K8, DOCK1, CHRNB4, ANKRD52, SEL1L3, BTN1A1, MTHFD2L, ANAPC7, MST1R, MYO5B, OR5AK2, MED26, CDK20, ZBTB16, ALOX15B, ZNF470, SPC24, DENND2B, SLC71A2, UBA1, NFATC4, CALHM3, CCDC7, ZBTB7B, SMOX, NUP93, ZBTB7C, MGAM, KCNV2, CCDC127, UPP1, SH3GLB2, MAP2, HEPACAM, MED27, HYDIN, ADRA2A, OR2A7, ARID5A, AFMID, RSU1, ELFN2, SORT1, DNAH17, CRYBB1, CDH23, TTC22, VWDE, NECTIN3, HECW2, TRIML2, TAAR6, FBXL15, TBKBP1, MRPL13, ANKRD35, ZNF142, ZNF251, CDC42BPB, PROB1, KCNH7, VWA3B, SELL, TDRD15, CFP, NRBP2, IFT80, NUTM2A, DCLK2, PEX10, TRIM49D1, TMEM87B, EIF5A, SNX17, SPACA1, OR5AU1, SMC6, CHD1, CCDC171, GOLGA6C, THEM4, ZBTB47, CDC23, CNTN3, IGSF10, GPRC5A, IFT74, KLHL25, FAM217A, POFUT2, PROSER1, TET2, ENGASE, LARP6, C1QTNF12, CCDC47, HOOK2, FRAS1, KCNB2, GATAD1, DNAJB14, CLVS2, SBF1, SLC71A1, KMT2A, DNHD1, NAALAD2, DNAH2, ATF3, FCN3, GOLGA6D, KRT83, SLC25A22, GTF2I, NUFIP1, JADE2, TTN, DYRK1B, SAMD9L, CGRRF1, TM4SF5, PIK3R2, ZNF620, AGAP3, RIF1, APBB3, QSOX1, FLYWCH1, VSIG1, SLC35H1, CCDC120, CEP76, BAIAP3, FOLR3, NCAPH, KMT2C, NKX3-1, GPSM3, CPM, EEF1A2, SPATA6, KCNJ3, EYS, LHX8, BCL9L, KDM6B, TSPYL2, INCA1, IRF3, RANBP3, EPM2AIP1, DHX30, CARD16, SAMD7, PIK3R6, HAUS5, UFL1, CDCA2, ZNF843, PCDHA10, TNRC6A, RUSC2, FSHR, HLA-C, CHFR, GMCL1, RBM43, FTCDNL1, MATR3, SH2B2, DNAH9, TCF12, CNTN5, MSS51, SCML1, ZNF100, NPIPB4, RNF25, PCDH10, CBX1, DNAH11, IGDCC4, PIAS2, PCDHB12, CTNNB1, SIDT2, ARHGEF17, VCAN, AK8, AKT2, C1RL, RB1, PALD1, MAGI3, PDCD1LG2, LANCL2, C5orf22, GREB1, ATAD2B, FAM13B, GP2, OR7C1, C14orf39, NTRK2, AGT, AJM1, JAK1, ZNF135, VASN, CNOT1, ANKRD18B, BNIP3, AAR2, CRACDL, NHSL2, SRSF5, KBTBD8, SET, ITGAM, ATXN2, LRRN2, HTR2B, BTBD2, MTCL2, HSPB7, GATA2, SRGAP3, CD8B2, CARD11, ZNF782, TRABD, ZNF626, PDGFRL, NOD2, KNTC1, OR4C12, OSCP1, LDAH, CLN8, PGAM4, TRIP11, TUBGCP3, HPS5, RNF31, MUC16, FLG2, CALR3, UEVLD, GNPDA2, IGFN1, PPM1M, MTMR3, SULF2, NRP1, USP30, ZNF672, SARM1, KALRN, CHD5, PIP4K2A, MTSS2, HSPA4L, ZNF574, HEPHL1, CNKSR2, CHPF2, PLEKHG4, ACSF2, COL12A1, RPAP2, KIR3DL1, CERT1, LGALS9C, CLCA1, CALCOCO1, SYAP1, KIDINS220, SHROOM1, LBX2, PIK3C2G, MRPL45, OTUD4, TNFRSF10A, CCDC157, LRTM1, SLC4A8, ALPG, ABCA9, NUP210, PDE8B, CUBN, KIAA1217, CIT, NGEF, SLC38A3, SETD1A, ZNF593, NEDD9, FAM181B, ZNF195, SNAPC4, LGR6, TLR3, PLEKHA1, NLRP1, RXRB, NAGLU, COLEC11, GRIK4, ITGAD, C5, EEF2KMT, TLR10, DNAH5, URB1, ADAMTS18, LLGL2, VPS33B, NBPF10, FZD7, OLIG3, ATRX, UNC45A, PSMC5, RPL22, PCDHA3, OR9I1, DGKK, MIGA2, UBR7, GRK5, SPTBN5, LRFN5, NPAS2, CCDC146, MICALL1, CFAP45, GPD1, ATG16L1, TMPRSS2, ADGRB1, SLC17A7, SPOCK1, TCL1A, ID1, UBE3A, SPTA1, ZNF208, PSMD9, TLCD3B, PCDHGA11, TGM2, POU4F2, DIDO1, AIF1, BRWD1, ADAM7, WNK1, PDZD7, JAM3, RBP3, CAPRIN2, DUSP29, OTOG, CUX2, NBPF11, MEX3A, GOLGA8H, OSER1, MAZ, GRM1, ARAP2, HIC2, FAM89A, EEIG1, FASTKD3, THSD7B, CTSE, CDC5L, TOMM40L, ADGRE2, TECPR2, NKAPL, APCDD1L, SELENOV, CFH, HP, PPP1R8, PHYHD1, SSTR3, SH2D7, ZNF823, DRAXIN, BLM, BIN2, NUP133, ZNF677, E2F8, CDHR2, HDAC7, ASCL3, SHBG, LRP1B, ZNF566, IL4, MGAT1, SLC4A4, TC2N, SRGAP2B, CLIC6, SP140, LDHC, DCAF15, DQX1, FHIP1B, EPHB4, CDH9, PLXNB2, ARHGEF16, PABPN1, LINGO2, AFF2, NCOR1, GPLD1, NUDT16, TSLIG3B, BAX, FLT1, TASP1, MT1A, BRAT1, CFAP52, ERLIN1, LMX1B, VPS13B, EFHC1, HTR1B, FBXW12, GRIN2C, OR2Y1, AMZ1, NPR2, TP53, MAP4K1, HIVEP3, B3GLCT, FLNC, KLHL32, ATXN10, PDX1, PIK3R5, SEC31A, SUCLG2, GPAA1, TRAPPC10, PRR5L, SPAG4, PPP1R3E, SLC25A20, DYNC1I1, IL32, EXT2, PTGIS, FSIP2, SOX17, PDIA4, MTCL3, PECAM1, ABHD16B, HAL, MGAM2, KIF16B, SYNE4, SYTL5, KDM2A, DCPS, ANGPT2, MATN2, TBC1D25, KDM5C, MCCD1, XIRP2, FAM193B, KIF18B, BICRA, LRRFIP1, ZNF133, ZNF407, MCMDC2, EIF2B1, EIF4ENIF1, SPIC, F2RL2, C3orf85, ZC3H12C, BTBD16, ZNF584, MAS1, FCGRT, GART, TMEM127, VGLL3, EIF2AK4, NOP14, NMRAL1, COBL, AMPD3, TMEM158, RENBP, PPP6C, ZBTB37, HSCB, FN1, TRDMT1, PLA2G7, ZNF831, ITIH4, CYP27B1, SCAF1, SPATA9, DNAH7, SEC62, MAGEC3, PHYH, CRCP, SYNPO, H1-6, P2RX7, MYCT1, SLC15A5, OR1E1, ZNF212, ATP13A1, SLC15A4, CCNL2, VWA2, KAT8, WDR4, H2AC6, FBXW5, EDEM1, PACS2, MGAT2, LRRTM2, GHR, CCDC187, CHST3, ZGLP1, ESPNL, HSD17B14, PLXNA1, PRAMEF12, PTPN23, DENND4C, HSPA12B, LCN15, PADI1, PCNX3, PKD2, RAB2B, CTAGE15, PCDHGB7, HIC1, H1-8, CNOT9, DLGAP4, ARHGAP31, HMCES, METTL27, UBE4B, RYR2, KCNC3, SHPRH, TMTC2, E2F7, KDM3B, SYN2, FRYL, EHMT2, VPS18, TTC27, NRCAM, CEP55, PCIF1, GBE1, PGM5, DEPDC1, SPATA31F1, AQP5, SHF, COL18A1, SMAD2, MCF2L, AZIN1, GABRA3, PRUNE2, ANXA13, CCKBR, CPA2, NBPF19, INPPL1, DPYS, KIAA0319, ASPM, HSFX2, MYH7, PEAK1, MDGA1, TMEM259, SLC26A5, LAMA1, SLC35A4, DLG2, IL23R, KCNAB2, STC1, PDIK1L, APC2, NT5DC4, DRD1, EIF4B, ZNF107, KRT16, SYNCRIP, CCDC73, INAVA, SRL, PCSK9, FCRLB, XPR1, CHRM3, ZBTB21, SIRPA, BPI, KLHL31, LNPK, OR1E2, SUPT6H, PGBD4, TERF2, ADAM17, ASB18, SAP18, HOXB1, SLC16A14, CER1, PTBP2, LILRB4, ZNF814, NUGGC, SPEG, EXOSC10, RHOC, CCDC150, ARHGAP23, TMEM102, ECRG4, PXDC1, ABI3, MAN1B1, RTL4, VSIG10L, TCAF1, DUSP14, MYOM3, TENM2, TIPE3, SPATA31A1, ELP5, PPT1, SYNJ1, STARD9, SH3PXD2A, KIAA2013, MYH13, ADAM22, ZNF836, PABPC1L, HMCN2, CDK12, GPR39, HRCT1, FREM2, KLHDC7B, CLEC14A, LCN9, GPR137C, CACNG6, SLC8A1, RBM15B, ACSL1, CREBRF, MYRFL, NEK10, ETV1, MYO18A, DDX55, HOOK1, PIK3R4, CEP170B, FAM110C, PLCH2, GLIS3, LRRC59, FASN, GBGT1, RGS12, RC3H2, ACSS2, ZNF530, GXYLT2, SLC26A7, DPP9, SIGLEC1, ARRDC2, SHISA2, ZNF658, AFF1, MYO16, PLEKHA4, CBY1, SEMA3C, METTL13, KLK14, TNS1, RAPGEF2, FAM163A, CAD, JUP, LATS2, TFDP1, PHF3, DMRT1, CTAGE9, CLDND2, GABRQ, MORC4, COG8, TRANK1, FAM8A1, AMER2, CARS2, FBXO4, OR2V1, IGF2R, ITPR3, COL20A1, ARAP1, PTPRJ, MX1, TGM1, ZNG1E, LGALS2, PGM2, PARP12, GTSF1, ZNF768, USP7, SLC9A5, MEX3C, AIPL1, SLC34A1, GPR153, DMXL1, SGSM3

Column: Table_5.xlsx-Variants-CGC_TranslocationPartner
Caption: using a whole exome sequencing (WES) assay, which enabled the detection of mutations ( **Supplementary Table 5**)  All somatic mutations  Click here for additional data file
Genes (28): PAX3, BCL6, RARA, NTRK1, NR4A3, ERG, NUP214, USP6, TRD, TAL1, KMT2A, TRA, SS18, PLAG1, IGK, CLDN7, SYK, ALK, PAX5, RUNX1, RAF1, PDGFRB, CIITA, NUP98, ROS1, BRAF, IGH, CD74
